Paper: PMC5955128
Source: Rummagene, which extracts columns of genes from supplementary tables. Genes are given as human symbols even where the study used another organism, and not in the table's order.

Column: oncotarget-09-23413.nxml--Gene_symbol
Caption: transcriptomic analysis using TaqMan Low Density Array (TLDA) technology on 23 selected genes (Table **1**)  Gene list designed on TaqMan Low Density ArrayNMNAT2ESRRGCDH20KDM6BING3RXRGWT1-ASPPP2R5EEZH2IRX118STRIM40MGMTPAPOLGU2AF1TRA2ARPS6KA2PIK3CBSGK1KDRSGMS1TMPRSS6SLC4A4CNNM2
Genes (22): CDH20, CNNM2, ESRRG, EZH2, ING3, IRX1, KDM6B, KDR, MGMT, NMNAT2, PAPOLG, PIK3CB, PPP2R5E, RPS6KA2, RXRG, SGK1, SGMS1, SLC4A4, TMPRSS6, TRA2A, TRIM40, U2AF1
